Paper: PMC8461070
Gene lists read by software from the paper's tables and supplementary files (Rummagene). Names were converted to human gene symbols, whatever the organism studied; row order is not kept.

Column: fcell-09-681238.nxml--M; fcell-09-681238.nxml--Modulator
Caption: during oocyte maturation (Mehlmann, 2005). m6A plays an important role in different gametogenesis stages (**Table 2**)  Role of m6A modulator on infertilityMETTL14/METTL3METTL3WTAPKIAA1429ALKBH5FTOYTHDC1YTHDC2YTHDF2
Genes (8): ALKBH5, FTO, METTL3, VIRMA, WTAP, YTHDC1, YTHDC2, YTHDF2
